Paper: PMC9942122 (part 2 of 2)
Gene lists read by software from the paper's tables and supplementary files (Rummagene). Names were converted to human gene symbols, whatever the organism studied; row order is not kept.

Column: mmc5.xlsx-Cell_clusterwise_resistance-Unnamed_2
Caption: of TNBC. A detailed description of statistics and signature summaries can be found in **Table S4**  Table S4. Differentially expressed gene signatures of TNBC chemo-resistanceThe signatures were collected from the NAC-treated single-cell transcriptome, chemotherapy exposed TNBC cell lines, and survival signatures from bulk METABRIC cohort. The differential analysis are described in STAR Methods
Genes (424): REELD1, TXNIP, THAP12, HTRA1, SLC30A9, CEP164, ANP32A, LURAP1L, MT-CYB, AMFR, MSANTD3, STYX, FMO5, RPS25, VIM, APOD, FSTL1, BTBD2, EEF2, CD53, ATP5F1B, LYPD3, MMP7, MT-ND6, HLA-DQA1, DDHD2, SEMA3C, HMGXB3, COL1A1, SFRP2, ECSCR, IRF2BPL, TBC1D9, SPARC, CSN3, CREG1, CUL5, COL1A2, GNG12, FTL, SERPINF1, ST6GALNAC1, LRP4, CAPZA2, MT-CO1, BLTP2, MSL1, WDR19, XRN2, AVPI1, ITM2B, CPT1A, FBXO21, PIGR, IGFBP5, EFCAB11, SCGB1D2, NOP58, GREM2, SEC31B, CD34, RGS1, RAB14, SLC40A1, CD55, WDR73, SLPI, STX11, NGFR, BMP3, EFCC1, DIP2B, LAPTM4A, H4C9, EMILIN1, RPS27, HLA-B, DPYD, THAP2, ARHGDIB, GID4, NUDT12, AKIRIN1, PER2, PELI2, DNAJB6, SRSF6, TMSB10, UTP15, ANO1, EEF1E1, YBX3, RPS12, ABHD5, WHAMM, MT-ND3, TAOK1, CEBPD, SF3B6, IL17RD, PSMA2, DDA1, ABCC3, ERO1B, CMPK1, ILF3, ERRFI1, CAV2, SMCR8, GLUD1, IRS2, FABP4, DIO3, YJU2, KIF5B, CCNI, MT-ND1, ASB1, CXCL5, RPL10A, TACSTD2, MT-ND4L, SRGN, EIF1, S100A9, CLDN8, DESI2, MMRN2, RAB7A, OAF, TOR3A, IGFBP7, NMNAT1, IRX3, ABRACL, KRT71, NUS1, LUM, ZNF579, PIK3R1, PTGFRN, IGSF6, ZNF621, KPNA2, CYP2S1, TRIM33, ARL4A, NUPR1, ITGA11, WWP2, MCIDAS, FAM20C, ZFP62, SAT1, HES1, EDEM1, RFTN2, SPOUT1, EFEMP1, ITFG1, RS1, ART4, ZNF141, CEP15, DST, OXTR, DEGS1, HOXC4, ALDH1A1, DEK, FGL2, CTSS, SH3BGRL, MT-ATP8, NDC1, HNRNPA0, LONP2, GRK7, POPDC2, TMEM63C, TTC6, CCDC47, PEX19, IFITM3, KRT7, CMC2, HINT1, NEDD8, SNAPIN, CHRDL1, DPY30, NIBAN1, THAP10, WWC1, MRPS10, NACA2, TMEM50B, ZNF721, MMP2, GTPBP10, CD81, TOMM20, MARCKSL1, EPHA2, SLC25A5, SUSD2, MICU2, ID4, ZXDB, CKS2, RBMX, CPE, CLDN23, RPL22, UBE4B, MT-CO2, H2AZ1, ZFTA, ADAMTS5, KHDRBS1, TBC1D20, RPRD2, SYCE1L, ZFP36L2, TERB2, TRIM22, AKR7A2, IFI44, PRRG3, TMEM74B, ATP6V1G1, ARL6IP6, ZNF268, QKI, RPL39, MAP4K2, CCDC167, CWC22, LYRM7, GPM6B, GALNT12, HSPA14, CTSC, NEIL1, BMI1, UBA7, CD47, ZNF395, CDC123, YBX1, ZNF483, RARRES1, CELF5, NPRL3, ABCB5, AOX1, TUBA1A, CEBPB, FAM20A, KDELR2, ERH, HPRT1, FABP7, DIPK2B, NXT1, PDZRN3, EGR1, GPC2, TWIST1, MAPKAPK2, MT-ATP6, SERBP1, PDE1C, PERP, RPS28, CALML5, PHACTR4, COX7B, PUM3, FOXB1, P3H3, EIF1B, NRARP, ADSL, FAM151B, JUNB, SLC11A1, PNMA8C, UQCRH, CAMLG, LSM5, FOS, PARP9, PRMT6, MAPK13, ZNF624, TMED2, CCDC8, GPATCH11, RANBP2, OBI1, HNRNPA1L2, PLEKHF2, GDI2, CTAGE15, HINT2, SCGB3A1, VPS37B, MGARP, BEND5, IPO7, GART, CD48, TEAD1, FDCSP, FMNL2, HS1BP3, RHOB, SPX, MT-ND4, MAN2A1, MFAP5, LRWD1, SPRYD3, IARS2, ZNF680, MRPL16, PFDN2, TRIM29, NAA25, FASTKD5, EIF4B, LIMA1, RASL11A, RHOU, DCN, NCOR2, AGO1, STMP1, POLR2K, ELOVL6, MAP1LC3A, DCUN1D1, STRAP, CMTM7, AHNAK, KRT6B, GTF2H1, TRA2B, TTC19, GRAMD1C, POLD3, CAMK2N2, RPL41, RAMP3, PACRGL, PYDC1, THOC2, PRPF40A, CXCL9, PDE6C, NPBWR1, GPM6A, MT-ND2, INMT, FBLN5, GBP2, C14orf39, MUL1, GTPBP4, IDNK, FAXDC2, SDF2, FOXD1, TRIM36, VPS39, TPD52L3, MED9, WDR75, CAT, ALAD, EFCAB14, MT-ND5, TBCK, SNX33, CELSR1, NEK9, GCNT4, SNRPA1, ANAPC1, MCOLN3, CD52, SAMHD1, BRI3, CCN2, RPS4X, MT-CO3, LRRC20, ENPP5, TBCC, SNX9, PSMB4, G0S2, RFC3, PNRC1, LPL, RNF11, PRDX6, COL3A1, PRELID3B, SIAH2, PSMB1, PPA1, GLO1, CD59, MARCKS, ADRB2, TPST1, MRPL15, CCDC80, CYBB, MT1X, TMUB2, DIRAS1

Column: mmc3.xlsx-CLS1-hgnc_symbol
Caption: cell cluster against the rest by limma20 (see STAR Methods for marker analysis; see **Table S2**)  Table S2. Cell cluster markers of single-cell transcriptome of NAC treated TNBC patientsMarkers from different cell clusters are under sheets with respective names, and enriched functions and pahways from MSigDB are under sheet names “MSigDB”. The marker expressions are visualized in Figure 2B
Genes (27): SCGB1D2, TMSB10, H1-2, H1-4, TFF1, COX8A, CHCHD2, H1-3, S100P, UFC1, NDUFA1, DYNLT1, PSMB4, H2AC20, DNAJA1, ATP6V1G1, FABP7, LGALS1, CXCL9, NUCLEOLIN, SLPI, KRT19, S100A11, SCGB2A2, SCGB3A1, CALR, S100A9

Column: mmc3.xlsx-CLS10-hgnc_symbol
Genes (134): SAT1, COXFA4, PERP, RPL36AL, PSMB1, MZT2A, PSMA7, DDX23, SELENOS, DNAJA1, CXCL9, RPS25, MRPL18, PDIA3, IARS2, NOL7, H2AZ1, SDC4, CHCHD2, ERH, HINT1, DSE, DYNLT1, CHMP4B, PGD, BST2, SCGB2A2, PNKD, COPG1, NDUFA13, EIF2AK1, SF3B1, PSMB7, NDUFS8, H1-4, NEDD8, CCDC167, H2AJ, ANXA7, FABP7, DNAJC8, CRIP2, MRPL57, ECHS1, HSPA9, HSP90B1, SLC40A1, AHNAK, PRPF6, PPIB, RPS4X, TAF7, PTRHD1, DCXR, NUCLEOLIN, NUPR2, PEBP1, NDUFA1, TMSB10, SFPQ, ARPC3, H1-5, BRK1, HIGD2A, CIAO2B, H1-2, RPL10A, MRPL54, MYH9, SYAP1, CALR, CTSC, RAB10, HSPA5, TFF1, SNRNP200, MRPL17, TMED10, SERINC3, ATP6V1G1, SCGB1D2, TOP2A, SCGB2A1, UFC1, NDUFS6, APMAP, PDLIM1, KRT19, S100P, SUPT16H, MRPL20, NDUFS4, RBX1, ATP5F1B, H1-3, SCGB3A1, APOE, COX5B, TSPAN1, KRT7, COX8A, PSMB4, CALML5, SDF2, HNRNPH2, COA3, LGALS1, H2BC12, XRN2, AGR2, TUBB4B, COX6A1, NSMCE1, NDUFB7, DPY30, EIF2S2, FTL, RPLP1, EIF1B, PARP1, LAGE3, S100A9, SLPI, EIF2S3, EPRS1, PPM1G, SLC25A5, H2AC20, POLR2L, S100A11, MTCH2, PDIA4, CXCL17, ECH1

Column: mmc3.xlsx-CLS2-hgnc_symbol
Genes (76): RBM5, TSPYL1, DUSP1, CCN2, PRRG3, TOB1, RAB12, GMFB, RPL22, KRT5, EID1, SH3KBP1, NACA2, SEMA3C, SF3B1, ARGLU1, ANKRD1, EEF2, ERRFI1, ZFP36, TRA2B, YWHAG, TFAP2C, AHNAK, EIF1, HLA-A, OXTR, WSB1, OGT, ST13, EGR1, CRIM1, PDK4, DST, GOLGA8A, ZFP36L2, MBOAT1, CXCL2, JUNB, RPS12, JUND, KRT14, EFNA2, NUCKS1, RPS28, EGR3, TXNIP, PNN, SLC2A4, LRWD1, HES1, BTG2, VMP1, NKX2-5, PERP, HYCC1, RSRP1, ZNF423, DDX17, CEBPD, TOMM20, FOS, JUN, BZW1, CCNL1, ID4, NEUROD2, RPL39, PIGR, CCN1, GPM6A, DNMT3A, KIT, TACSTD2, APOD, TCIM

Column: mmc3.xlsx-CLS3-hgnc_symbol
Genes (107): CHCHD2, TMA7, RPS28, NUCKS1, CREG1, PEBP1, SCGB3A1, HMGN1, ARLN, LUM, CSN3, IGFBP7, MARCKS, DYNLT1, ATP5F1B, TMED10, HINT1, RPL10A, IGFBP5, EIF1, PERP, LGALS3, SF3B6, CCN2, CTSC, RPL36AL, FDCSP, EFNA2, CD59, RHOA, ARPC3, EEF2, CPE, COPS9, SLPI, TFF1, GPM6A, TXNIP, ITM2B, FTL, GHITM, COX8A, ACTR2, SLC25A5, PIGR, COL1A2, HLA-B, ANP32B, H3-3B, RPL22, OAZ1, RARRES1, ATP6V1G1, UQCRH, UFC1, RBX1, COL1A1, VIM, DST, EID1, PRRG3, RPL39, EFEMP1, LAPTM4A, PSMB4, NACA2, COL6A1, COL3A1, CMPK1, PPA1, ATP5MG, ZFP36L2, EGR1, TOMM20, RPS25, RPS12, TUBA1A, CCNI, SPARC, SH3BGRL, RAC1, GBP1, COX6A1, SAT1, YBX1, CXCL9, DDX17, PRDX6, DNAJA1, NUCLEOLIN, SFRP2, SEMA3C, ATP5ME, RPS4X, ERH, RPS27, SEM1, TMED2, APOD, COXFA4, SRGN, FOS, LGALS1, TIMP3, PSMA7, HES1, FSTL1

Column: mmc3.xlsx-CLS4-hgnc_symbol
Genes (333): HLA-A, ENSA, THBS2, PERP, ID4, CHCHD2, ARFGAP3, UQCRH, SDHD, CKAP4, PARP14, IGFBP5, KRT6B, LAPTM4A, IGFBP7, TMED2, APOD, GHITM, DMAC1, H4C3, PAPSS1, TXNIP, RAD21, IFI44, GDI2, TIMM17A, GPM6A, PEBP1, BST2, COX8A, PSMB4, RAB10, NDUFAB1, NUCLEOLIN, CTSC, EIF1, KCTD12, CMPK1, MARCKS, COX7B, EGR1, SCPEP1, H3-3B, EID1, CCNL1, ACTR2, FCER1G, S100A9, YBX3, RARRES1, COXFA4, DYNLT1, TMA7, RHOA, HNRNPH3, PPA1, TACSTD2, ZFP36, SF3B1, MAL2, MRPL14, PNN, SPTSSA, LSM3, ARHGDIB, HNRNPA3, CMTM6, ANP32B, PDIA4, TIMP3, S100A11, COL6A1, PIGR, JUND, FABP7, CCN1, GJA1, DUSP1, KRT19, RPL22, CPNE3, PRDX6, STRAP, SLC25A5, UFC1, ATP5ME, PFDN2, CD59, STT3B, TMED10, CTSS, VIM, BCAS2, UFM1, WWTR1, HMGN1, NDUFA8, BRI3, HES1, NCOR2, TSPAN13, NEDD8, KRT5, MRPL13, TSPYL1, SDHB, MTPN, OAZ1, NDUFA1, PRDX4, KRT10, PPIC, CWC15, TOMM20, SRSF3, TRIM22, TMEM165, POLR2L, RAC1, SF3B5, HSPA5, GALNT1, RAB2A, CIAO2B, AP3S1, KDELR2, EIF3I, KIF5B, PFDN4, DST, GTF3C6, COL1A2, MIMS2, C11orf58, PNRC1, POLR2G, DNMT3A, TFF1, SELENOS, HTRA1, EIF2S2, NOL7, RPS27, UBE2Z, SRSF6, CTSH, TMEM50A, GLO1, CXCL10, DDX17, SCD, SCGB3A1, CDKN1B, PSMD10, SSR3, FBL, SEMA3C, DEK, DARS1, UBE2B, WSB1, CD52, CREG1, AKR1B1, PUM3, ARL6IP1, JUN, EIF1AX, ARGLU1, JUNB, PLGRKT, KHDRBS1, NACA2, CSN3, FTL, HLA-B, UBXN4, RPS28, GBP1, RSL24D1, COPS9, MOB1A, NPBWR1, GOLPH3, ALDH1A1, LGALS1, COX5B, TUBA1A, YBX1, SLC40A1, SEL1L, MARCHF6, UBE2J1, PLPP3, SERPINF1, HIGD2A, NOP58, KRT7, SAT1, RPS25, C9orf78, ATP5PB, CKS2, SRSF4, DNAJA1, EFEMP1, ZMAT2, CHMP3, RSRP1, YWHAG, COA3, CD81, MRPL16, CCL2, CTSK, RTL8C, H1-2, DPY30, RAB12, CHMP4B, NDUFB7, IFITM3, ACTR3, ZC3H15, ATP6V1G1, CEBPB, COL1A1, CPE, SNRPA1, PSMA7, PABPC1, ADD3, SOX4, VCP, NUCKS1, MYH9, RPL36AL, BTG1, FDCSP, RPL10A, ATP5PO, NDUFS4, CXCL11, ANXA7, RGCC, SH3KBP1, PRRG3, PNRC2, ST13, TRA2B, SRGN, RNF11, RPS4X, SFRP2, CD47, EFNA2, SF3B6, NDUFAF8, POLR2K, AKIRIN1, CAT, RPS12, DENR, ADIPOR1, TMED9, COX6A1, LUM, CCN2, TMSB10, BRK1, XRN2, LAMP1, PSMB1, SH3BGRL, ABRACL, PRELID3B, SFPQ, PPDPF, GBP2, FOS, STARD7, CD53, CLIC4, MRPS6, RBX1, TOB1, ZFP36L2, COMMD3, FABP4, EIF1B, COL3A1, CYP1B1, ATP5F1B, ARPC5, LGALS3, MARCKSL1, CEBPD, SLPI, ERH, LAMP2, VMP1, CCNI, OGFRL1, SPARC, NKX2-5, ARLN, ARPC3, CSKMT, STMP1, H2AZ1, CAPZA1, IRX3, ITM2B, SUCLG2, PRDX3, HINT1, ATP5MG, TAF7, KPNB1, PYURF, GMFB, MFAP5, PSMB7, SEM1, OGT, CXCL9, SERINC1, IARS2, EEF2, SNRPF, FSTL1, CTSB, RPL39

Column: mmc3.xlsx-CLS6-hgnc_symbol
Genes (65): CALML5, SCGB3A1, UFC1, MZT2A, H1-5, LAGE3, PFDN2, DCXR, S100A11, H1-3, RBX1, H2AC20, COL1A1, COXFA4, KRT7, ANXA7, NDUFA1, S100A9, MYH9, H1-4, SAT1, PSMB1, LGALS1, DNAJA1, CXCL9, DYNLT1, SLC40A1, PERP, SCGB1D2, CALR, BRK1, S100P, SF3B6, PRDX6, PARP1, RPL36AL, COX5B, CKS2, SLPI, PDIA4, BST2, SLC25A5, SCGB2A2, FABP7, ATP6V1G1, CHMP4B, TFF1, RPS25, CHCHD2, COX8A, HSP90B1, H2AJ, NDUFA13, TMSB10, KRT19, PSMB4, HSPA5, RPL10A, H1-2, NEDD8, SFRP2, SPARC, NUCLEOLIN, ARPC3, FTL

Column: mmc3.xlsx-CLS7-hgnc_symbol
Genes (24): EGR1, RAC1, NACA2, SEMA3C, RPS27, SH3BGRL, RPL22, HES1, RPL39, ZFP36L2, VIM, DDX17, DST, EEF2, ID4, PIGR, TXNIP, CXCL9, CSN3, APOD, RPS28, H3-3B, FOS, SCGB3A1

Column: mmc3.xlsx-CLS8-hgnc_symbol
Genes (11): DDX17, CSN3, RPS27, RPS28, CXCL9, ZFP36L2, DST, EGR1, FOS, SCGB3A1, TXNIP

Column: mmc3.xlsx-CLS9-hgnc_symbol
Genes (1050): HACD2, SNX4, FBLN1, EIF5AL1, SPTSSA, WBP11, SNRNP70, DLD, RAD21, ATP5F1B, FAM91A1, BCAS2, VAMP3, LSM10, POLE4, IGFBP5, GNG12, CTSH, WIPF1, COL4A2, ZFP91, MRPS26, GSTA1, LCMT2, IGFBP7, BAMBI, H1-2, STAG2, CAPRIN1, SKIC3, NSMCE1, NDUFA1, RABGAP1, CYCS, PAK1IP1, CYBB, AKIRIN1, SLC25A37, PRPS2, DPM2, LAGE3, SERINC3, SAMHD1, MPHOSPH6, SLTM, RIPK2, H1-0, IFI44L, PAN3, EMC3, LAMP2, THY1, GOLPH3, MRPL50, SEM1, DEK, ZNF414, ARRDC3, ARF6, RHOA, CMTM6, DRG1, ETV6, MRPL32, TXNDC9, OXSR1, DMAC1, SLC71A1, SF3B5, GRHPR, IVNS1ABP, IFITM3, KCTD9, COTL1, PPP3R1, CSGALNACT2, SELENOS, MGP, CCND1, ERH, RAB2A, DCBLD2, KRT7, GBP3, JUND, UBE2H, SNRPG, OAZ1, SF3B1, CREBZF, WASL, TMED7, EPAS1, GNB4, HINT1, GORASP2, S100A9, STK38L, TMEM60, SRSF1, DR1, PUM3, PDGFA, YBX3, PPA1, PRRX1, GCC2, NMI, FYTTD1, EFCAB14, STK17B, MANF, UBE2Q1, PLPP3, BRK1, HNRNPH2, JUN, PAGE1, SF3B6, RRP15, ITGB5, ARPC3, LGALS1, ZNF672, SMIM14, RRAGA, IFT25, RALA, HINT3, ODC1, SNRPA1, CAT, CLIC4, PIP, SMIM1, SDF2L1, DRAM1, PSMD14, TMPO, ADAM10, CD52, GNL2, GPATCH4, TFCP2, CD82, PRELID3B, SLPI, UFM1, DUSP12, TRIP11, ATP5ME, YWHAG, TAF7, HYCC1, APMAP, BST2, RAB5A, HNRNPA0, HS3ST1, CD53, ANKH, OR11H2, LTBP1, FBN1, CCDC6, PDS5A, ZFP36L2, APPL1, LHFPL6, HBQ1, EBP, PTRHD1, PRIM1, PSMB1, CTSC, FUNDC1, WWTR1, ECHS1, MYH9, ARHGAP18, FGF23, PLSCR1, SSPN, XRN2, CRIM1, H2BC21, UFC1, CCNL1, TRA2B, PODXL, SMIM30, ALYREF, MRPS23, TOMM20, INHBA, RBM34, ARL5A, KCTD12, RANBP9, MALSU1, SUCLG1, DTYMK, LRPPRC, KRT16, CPQ, PCDHGA10, RPL10A, RSL1D1, HSD17B12, TRIAP1, CFDP1, GBP2, REEP3, NXT1, ANP32A, UBE2G2, FAM120A, GALNT1, RRP36, SLC40A1, CEBPD, RTCB, MRPL13, EFEMP1, NDUFAB1, GOLT1B, SFRP4, TMEM167B, RGS2, TFAP2C, SUB1, MRPS10, MSN, DHX15, NRAS, IER3IP1, ZMPSTE24, RARS1, MACC1, CRIP2, KATNBL1, POP7, PHF5A, HMGN1, MMP14, GLRX5, FTL, FIBIN, SCPEP1, MARCKS, C1R, RPS28, COL8A1, CAPZA2, PNRC1, ARL1, FDCSP, UQCRH, UBLCP1, MOB1A, VDAC3, FABP7, LRRFIP1, GBP1, POLR2J, RAB31, RAC1, PFDN4, MTCH2, ADD3, TMEM203, SF3A3, SEPTIN11, PPP2R5C, STX12, IGFBP4, KRT10, PRKAR2A, OAF, NDUFA13, PGLS, ETNK1, HSPA9, INAFM1, APOO, GOLGA8A, AZIN1, TSPAN13, PSMD3, KCTD3, DHRS3, DNAJB14, SLC25A32, CHP1, UTP18, POLR2L, NDUFAF8, RSRC2, PLEK, MED10, IRF2BPL, PABPC1, GDI2, TM7SF3, WASF2, PRDX6, OGFRL1, MRPS16, DNAJC8, YY1, PNN, ST13, SLC25A5, ACTN4, XPA, CD58, ARID3A, LTBR, LOXL1, ACAT1, ATP2A2, MMUT, CLMP, EI24, ERAP2, KRT81, DYNLT3, SFT2D1, DPP7, CKB, EIF2S3, SDHB, CLEC2D, AKAP10, ACBD3, CXCL12, EIF3G, PAQR7, IMPDH2, CLDN11, PARVA, BDH2, ATP5PB, RSRP1, HNRNPH3, NDUFB7, PPIH, RBIS, RPL36AL, FAM32A, PYGB, YBX1, GLS, ARPC5, CBX4, GLO1, GPR85, RBM39, DEPP1, MPHOSPH10, FAM50A, CAB39, EXOSC7, PPP1R2, METAP1, DDX18, BCL10, TMED2, PLGRKT, TIMM17A, GDI1, RPL22, RPL39, CIRSR, VIM, HLA-B, UQCRFS1, TERF2IP, ANKLE2, KLF2, SDC2, NOL7, S100A11, MRPL20, CDC5L, CTSZ, COA3, RTL8C, NACA2, GLRX3, COL1A1, TACSTD2, IRX3, CD2, CNOT7, UBXN4, EFNA2, CENPF, TRIM47, SH3BGRL, DNAJC1, NPBWR1, POLR2G, EEF1E1, ADAMTS1, GID8, RDH10, MBOAT1, VRK1, LBH, SRSF4, MTPAP, H4C8, CPXM2, INTS10, GGH, MMP7, UTP11, CXCL1, UQCRHL, NOP56, STT3B, DCXR, PAFAH1B1, SURF2, MIMS2, AP3S1, ASF1A, FBL, IARS2, RBMX, EIF2S2, ARFGAP3, PYURF, COXFA4, HNRNPA3, HDAC3, PNMA1, SERPINF1, PPP2CA, IQGAP1, SMYD2, XPOT, C1orf52, SPPL2A, SOX4, RGS1, TMEM186, ECH1, SSR3, MRPS6, CHMP4C, MMP13, RRAS, EIF3I, SEC24B, RPS25, MRPL40, CTSK, MRPL1, NSMCE4A, TMED3, C9orf78, CHMP3, RASGEF1B, DUSP1, ANP32B, BIRC3, COL3A1, UBE2R2, GM2A, EMC7, PDZD11, COX8A, TUBB2A, MTPN, KDELR3, RABGGTB, MCUB, TCTA, UBAC1, CD81, CHCHD2, SDC4, EIF4EBP2, SLC20A1, IFIH1, PTGFRN, ACTR2, CXCL10, OSTF1, TIMM23, CZIB, EIF1, ATP6V1A, ABCD3, CHML, ENAH, UQCRC1, STAC2, UBE2J1, HSPA4, NARS1, MAF, EPYC, MSL1, TNFAIP6, TRIP6, CISD1, ANXA7, CXCL11, PAWR, RESF1, RBM5, LLPH, CDC50A, PSMB4, TSPYL1, PERP, PRSS23, PDZK1IP1, DBN1, PIM1, TOMM22, LGALS3, STAM, CMPK1, IL7R, THAP12, FNBP4, LARP1, MSI2, ZNF423, BGN, MSR1, GADD45GIP1, AP1S2, UBE2E2, RRAGC, EXOSC8, ARLN, SIAH2, RHOB, JUNB, COPG1, MRPL58, NDUFAF4, TRMT10C, ACTR3, MCTS1, PTPRF, PRDX3, PNKD, CD59, ABRACL, RAB11FIP1, CMAS, TMED9, GTF2B, RYBP, RTL8A, DYNC2I1, ADIPOR2, VAPA, CYP51A1, RPS19BP1, RAB12, SDHD, NCOA2, TMA7, DNMT3A, MRPL17, ADIPOR1, TOB2, WDR45B, PRPF40A, SMS, NDFIP1, LAMP1, ICE1, CHMP4B, TUBA1A, ARHGDIB, LMO4, C3AR1, ATL3, SMC3, MRPL57, RNF168, QKI, C11orf58, CCN4, CAVIN1, HACD3, HSPA5, CCDC167, NDUFS6, GNG11, RBX1, NDUFA8, OLFML2B, SSU72, MRPL15, KPNB1, UBXN6, FHOD1, RARRES1, MZT1, SBDS, ATP5MG, MAP4K5, DPH7, PRPF18, RNF11, CEBPZ, SLFN5, FOS, PSMA5, ANTXR1, PHF19, ANKRD10, MTDH, EIF4EBP1, MRPS15, PDIA4, DNAJB6, COX5B, EPRS1, RBP5, NENF, GAS6, OR52M1, NUDC, TXNDC15, MAPRE1, NUCLEOLIN, ERGIC1, VPS4A, PSMD10, EIF4A3, TOMM70, SETX, COX7B, SNRNP25, GJA1, BTG1, MDM2, WDR43, ATP6V1G1, HEBP1, CCNB1, IFI44, IWS1, UBE2B, BMI1, STMP1, RAB14, RGS16, SUZ12, TCEA3, TIPRL, SRSF3, VAT1, ZCRB1, SUCLG2, TBCC, POLR3K, HPRT1, KDELR2, LSM3, PRRG3, IRF1, HDAC1, MRPL19, BZW1, TMEM256, SERINC1, NBR1, NANS, ITM2B, SFRP2, UBQLN1, B4GALT1, RPS4X, KIN, PARP1, MYDGF, CALD1, KRT6B, ABHD2, TSG101, PIGR, MRPL16, COMMD3, LAPTM5, KRCC1, NAPG, MXRA5, CYP1B1, RHOQ, PARP14, F2R, RB1, LAPTM4A, ARL5B, H4C3, MICU2, EMC2, FBXW5, HTRA1, GNPTAB, EIF2B1, CALM1, ASCC3, CUL4B, HTRA3, ADPGK, HES1, PSMA7, HINT2, BHLHE40, POLR2K, VMA21, SMARCC1, PLP2, CPNE3, ESYT2, GAL, GOT2, LMOD3, DPY30, PRDX4, SRF, GTF2F2, MCAM, VPS35, THBS2, SRA1, UBQLN2, SNRPF, MED13, GTPBP4, CCR1, RHEB, CDK2AP2, ESF1, TMSB10, PSMB3, ARFGEF1, OGT, PPM1G, PRP4K, DNTTIP2, KRT19, MRPL14, STRAP, SAT1, HIGD2A, XYLB, MAPK1, AHNAK, TUBB6, DTD1, LUM, CHI3L1, TMEM160, TTC19, ERRFI1, SCD, SRGN, SKIL, NEUROD2, POLR2I, ALDH1A1, ROCK1, GIMAP7, KRT5, WDR75, MTX2, TOP1, MAFB, TIMMDC1, DDX17, KIF5B, CEBPB, AASDHPPT, MRPL18, RAB10, WSB1, TMEM50A, SAV1, CDS1, AUP1, MAP1LC3B, CHN1, DNAJA1, PM20D2, SLC38A2, SVIP, NCBP2AS2, COL4A1, DHX9, SEPHS2, CKS2, TIMP3, ZNHIT1, CD47, SLU7, RBM22, EIF1AX, RPF1, CCDC47, TMEM165, NUCKS1, CTSB, MRPL41, SRPRB, DYNLT1, GOLIM4, FSTL1, UBL3, HSP90B1, C14orf119, SLC30A9, FAM3C, EID2, SUMO2, TCIM, CDK6, VCP, LMAN2, TMEM158, CXADR, PAPSS1, BHLHE41, ARGLU1, RAB22A, GNAQ, PRDX5, DDX6, PTEN, RSAD2, FRA10AC1, JAK1, DIMT1, TOB1, STXBP3, DAP, NKX2-5, NINJ1, ARPC4, ZMAT2, CMPK2, CCL8, CTSS, SLC2A4, DENR, RPS12, GADD45B, SRSF6, CSKMT, CYC1, VMP1, COPS9, GRHL1, BRD4, SNRPD3, PCBD1, CD2AP, STARD7, COX6A1, EP300, TMEM39A, SEL1L, SRM, CD93, DARS1, TSNAX, SLC5A6, TAF1D, UGCG, PTPN12, GOLGA5, SFN, FBXO32, ABCE1, THBS1, MPHOSPH8, UBE2D2, SYAP1, SND1, CETN2, STT3A, FAM114A1, DUSP3, ATF5, RIDA, H3-3B, CCL2, MAPKAPK2, NIBAN1, MAN1A2, PPP2R5A, IPO7, SEC63, MLEC, MZT2A, NOC3L, MARCHF6, CALML5, XPC, EEF2, UBALD2, CXCL9, APOL6, CIAO2B, EID1, PEBP1, TM9SF3, CDKN1B, UBE2Z, NOP58, BTG2, ARHGAP1, TUG1, E2F4, TMX1, NKX3-1, ANKIB1, ATP5PO, MAL2, GREM1, CLDN1, CDC37, CWC15, CYSTM1, RCN1, TMEM167A, LDOC1, AKR1B1, RNF141, TNFSF10, PPIC, IDH2, AHSA1, TMEM43, NIFK, GTF3C6, ZFR, DCTN6, GHITM, MRPL54, PXDN, HSBP1, CCN1, MX2, PPDPF, SPARC, PNRC2, MLLT3, RGCC, SSRP1, TUBA1C, CAPZA1, BRI3, NPM1, PAK2, NRP2, CHPT1, PAPOLA, BPNT2, CKAP4, MMP9, BRIX1, THUMPD2, TMED10, TXNIP, PNO1, PDIA3, LRWD1, SS18, ELF1, ACTR10, TMEM14A, KHDRBS1, CAV2, GMFB, C1orf35, RPF2, VPS4B, SEMA3C, LMAN1, SFPQ, SMARCA5, HLA-A, NEDD8, ZC3H15, RPS27, MAP3K13, DSG2, SH3KBP1, CDC123, CYBA, ATP5MGL, B4GALT5, CREG1, ANKRD1, EIF1B, GPM6A, NDUFS4, PSMB7, COL6A1, GZMA, MARCKSL1, PFDN2, RNF126, API5, TRIM22, CCNI, ZNF22, COL1A2, SPCS3, C6orf62, ARL6IP1, TWIST1, CFAP20, RAC2, H2AZ1, MED4, SMIM3, ENSA, NDUFS3, EGR1, RASSF3, NCOR2, GRPEL1, ITFG1, MRPL3, FCER1G, COMMD8, DERL1, OLFM4, ZFP36, MITD1, RSL24D1, PAFAH1B2, CCN2, TMEM248, DTX3L, HAT1
